Gene lists read by software from the paper's tables and supplementary files (Rummagene). Names were converted to human gene symbols, whatever the organism studied; row order is not kept.

Genes (27): DLL1, ADAM17, DLL3, NOTCH4, HDAC1, DTX1, NCOR2, PSEN1, RFNG, NUMB, NOTCH1, JAG1, NOTCH3, PSENEN, JAG2, LFNG, NCSTN, MFNG, PSEN2, NOTCH2, ADAM10, DLL4, SNW1, RBPJL, MAML1, MAML2, EP300
Column: 13005_2021_268_MOESM6_ESM.docx-0-Chr_Gene; 13005_2021_268_MOESM3_ESM.docx-0-Gene
Caption: the EP300, NCOR2, PSEN2 genes showed association with MP (t < 0 .05) (Table S**6**)  Additional file 6

Genes (18): JAG1, DTX1, RFNG, NOTCH4, MAML2, DLL3, NCSTN, NOTCH3, JAG2, LFNG, NOTCH1, SNW1, DLL1, ADAM17, PSEN1, EP300, NCOR2, PSEN2
Column: 13005_2021_Article_268.nxml--Gene
Caption: We also detected **4**  Association between common variants and 5 PCsJAG1MAML2PSEN2DLL3NOTCH3JAG2EP300ADAM17NCSTNNCOR2LFNGRFNGPSEN1NOTCH1NOTCH4DLL1DTX1SNW1

Paper: PMC8152080
